Source: Rummagene, which extracts columns of genes from supplementary tables. Genes are given as human symbols even where the study used another organism, and not in the table's order.

Genes (9): CALM2, HSH2D, IDUA, MAD2L1, PFDN4, RGS17, SUB1, TBX3, ZDHHC13
Column: 41419_2024_6839_MOESM1_ESM.pdf-1-Genes

Genes (1400): AADAC, ABCA5, ABCF1, ABHD2, ABL1, ABTB2, ACACA, ACCS, ACLY, ACSS2, ACTA2, ACTBL2, ACTN1, ACTN4, ACTR6, ACYP1, ADAM28, ADAMTS9, ADAMTSL4, ADCY3, ADCY9, ADGRG1, ADH1C, ADPRHL1, ADPRM, AFAP1, AFAP1L1, AGAP1, AGAP2, AGAP9, AGFG2, AGO1, AHDC1, AHNAK, AK6, ALG10B, ALPP, AMH, AMOTL1, AMOTL2, AMTN, ANAPC10, ANK1, ANKAR, ANKRA2, ANKRD10, ANKRD11, ANKRD22, ANKRD33B, ANKRD36B, ANKRD36C, ANKRD46, ANKRD49, ANKRD52, ANKS1A, ANO2, ANO9, ANXA1, ANXA10, ANXA6, AOX1, AP1M1, AP2A1, AP3D1, APBB3, APLN, APOBEC3G, APOO, ARGLU1, ARHGAP1, ARHGAP10, ARHGAP22, ARHGAP23, ARHGAP25, ARHGAP35, ARHGAP4, ARHGAP40, ARHGDIA, ARHGDIB, ARHGEF18, ARHGEF28, ARID1A, ARID3A, ARL14, ARL14EP, ARL4A, ARMC7, ARMCX5, ARMCX5-GPRASP2, ARRB1, ARRDC3, ARV1, ASAP1, ASAP2, ATF3, ATF7IP2, ATG9A, ATG9B, ATM, ATP13A2, ATP23, ATP2B4, ATP5F1C, ATP5F1E, ATP5ME, ATP5MJ, ATP5MK, ATP5PO, ATP6V0A1, ATP6V0D1, ATP6V1C2, ATP6V1G1, ATP8A1, ATRN, ATXN2L, AVPI1, AXL, B2M, BAG6, BANP, BASP1, BATF, BAZ2A, BBIP1, BBOF1, BCAM, BCHE, BCL2A1, BCL9L, BCOR, BCORL1, BCR, BDH2, BDKRB2, BET1, BEX1, BICRA, BLOC1S3, BLTP2, BMS1, BORCS7, BRD3, BRD4, BRPF3, BSPRY, C12orf57, C12orf76, C14orf132, C16orf54, C19orf44, C1GALT1, C1GALT1C1, C1QTNF1, C1S, C1orf116, C2CD2L, C3orf38, C4orf33, C6orf132, C6orf141, C6orf15, C9orf72, CAD, CALM2, CAMTA2, CAPZA1, CARD11, CASKIN2, CASTOR1, CATSPER2, CAVIN1, CAVIN2, CCDC122, CCDC126, CCDC134, CCDC14, CCDC146, CCDC17, CCDC18, CCDC66, CCDC69, CCDC78, CCDC85C, CCDC86, CCDC88B, CCDC88C, CCL20, CCL22, CCL3, CCN5, CCNC, CCNF, CCNG1, CCNH, CCNJL, CCNL1, CCNT2, CD46, CD58, CDA, CDC25C, CDC42BPB, CDIP1, CDK1, CDK5RAP3, CDKL2, CDR2L, CDYL2, CELSR3, CEMIP, CENPC, CENPK, CENPO, CENPQ, CEP104, CEP170B, CEP250, CEP85L, CES1, CETN3, CFAP157, CFAP251, CFAP300, CFAP44, CFH, CFHR3, CHD8, CHERP, CHIC1, CHRNA6, CHST11, CHST3, CHST9, CIC, CISD2, CKB, CKS2, CLDND1, CLEC2D, CLHC1, CLIC3, CLK1, CLK4, CLMP, CLSTN1, CLUH, CMIP, CNDP2, CNNM3, CNOT1, CNPY2, CNTF, COA5, COG1, COL15A1, COL17A1, COL1A1, COL4A5, COL4A6, COL5A1, COL6A1, COL7A1, COL8A1, COMMD3, COMMD6, COMMD8, COPS2, CORO2A, COTL1, COX17, COX5B, COX6A1, COX6C, COX7A2, COX7B, COX7C, COXFA4L3, CPA4, CPNE2, CPTP, CREBBP, CREG1, CRIM1, CS, CSAD, CSF1R, CSGALNACT1, CST2, CST4, CST7, CSTA, CTDSPL2, CTIF, CTXN1, CWC15, CXCL8, CYP1A1, CYP1B1, CYP2D7, CYP4B1, CYP51A1, CYTH3, DBI, DCAF13, DCP2, DCTN1, DDX39B, DENND1A, DENND1B, DENND2A, DENND2D, DENND5A, DEPDC1B, DGAT2, DGKA, DHX16, DHX37, DHX38, DHX8, DISP2, DKK1, DLG5, DLGAP4, DLL1, DMAC1, DNAH14, DNAH17, DNAJB14, DNAJC12, DNAJC14, DNHD1, DNMT1, DOCK1, DOCK4, DOCK6, DOCK8, DOHH, DOP1B, DPAGT1, DPM1, DPP4, DRAM2, DSP, DUSP1, DUSP28, DYNC1H1, DYNC1LI2, DYNC2LI1, DYNLL2, DYNLT2, DYNLT3, DYSF, EAF2, EBI3, EDN1, EEF1A2, EEF1E1, EFCAB7, EFEMP2, EFHC1, EFNA1, EFR3B, EGFR, EGR1, EGR3, EHD2, EID3, EIF3C, EIF3E, EIF4A1, EIF4G1, ELMOD2, EML6, ENY2, EP300, EP400, EPAS1, EPB41, EPB41L1, EPB41L2, EPHA2, EPHB4, EPPK1, ERC1, ERMARD, ERV3-1, ETAA1, ETFRF1, ETNK1, ETS1, EVC, EXOC3L4, EXTL2, EYS, FA2H, FAIM, FAM167A, FAM171A1, FAM193A, FAM193B, FAM20C, FAM216A, FAM228B, FAM229B, FAM89A, FANCL, FARP1, FASN, FAT1, FBRSL1, FBXL16, FBXL18, FBXL8, FBXO4, FBXO8, FCGRT, FERMT1, FGD1, FGF13, FGFBP3, FHIP1A, FIG4, FKBP9, FLG, FLII, FLNA, FLNB, FLNC, FMNL1, FOLH1, FOLR1, FOLR3, FOS, FOSB, FOXJ2, FOXL1, FOXM1, FOXP4, FOXRED2, FRAS1, FRMD4A, FRS2, FSD1L, FSIP2, FUNDC1, FYCO1, FYN, FZD2, GABBR1, GALNT15, GALNT18, GALNT2, GARRE1, GAS2L1, GASK1B, GATA2, GATA4, GATD1, GBF1, GCA, GCC1, GCHFR, GCN1, GDF9, GEMIN6, GGH, GGT5, GIGYF2, GIMAP2, GIPC2, GM2A, GNE, GNL3, GNL3L, GNPDA2, GNS, GOLGA3, GOLGA6L9, GOLGA8A, GOLGA8B, GPALPP1, GPAT4, GPHRB, GPR87, GPRC5A, GPRC5B, GPS2, GPT, GRAMD1B, GRAMD1C, GRB10, GRK4, GRN, GSAP, GTF2B, GTF2H5, GTF3C1, H2AZ1, HAPLN2, HAT1, HAUS1, HCFC1, HCLS1, HDLBP, HEG1, HEPHL1, HERC1, HERC3, HES1, HIGD1A, HIPK2, HIVEP3, HK1, HKDC1, HMGB2, HMGN5, HNMT, HSD11B2, HSD17B2, HSF2, HSF4, HSH2D, HSPA13, HSPA1L, HSPB8, HSPE1, HTRA3, HTT, HUWE1, HYAL1, IDUA, IER3IP1, IFFO2, IFI44, IFT25, IFT80, IFTAP, IGDCC4, IGF2R, IGFBP3, IKZF2, IL13RA2, IL18BP, IL1R2, IL23A, IL33R, IL6, ILRUN, IMPA1, IMPDH1, IMPG1, INF2, ING4, INO80D, INPP5K, INSC, INSYN2B, INTS1, INTU, IQCB1, IQSEC1, IRS1, ISM1, ITGB3BP, ITGB4, ITGB6, ITGBL1, ITPKB, ITPR3, ITPRIPL2, JPH2, JUNB, JUP, KAT6A, KBTBD3, KCNAB3, KCNH3, KCNIP2, KCNMA1, KCTD7, KDM2A, KGD4, KIAA0513, KIAA1143, KIAA1549L, KIAA1671, KIF13A, KIF1C, KIF3C, KIRREL1, KLC3, KLF13, KLF2, KLHL15, KLHL28, KLHL4, KLK8, KMO, KMT2B, KMT2D, KPNA5, KRCC1, KRT14, KRT80, KRT86, KRT9, KRTAP2-3, KYAT1, KYAT3, L1CAM, L3HYPDH, L3MBTL1, LACC1, LAMB3, LAMP1, LAMP3, LAMTOR3, LARP1, LARP7, LATS2, LCA5, LEKR1, LETM1, LHFPL6, LIPM, LIPT1, LIPT2, LPAR6, LPCAT3, LPIN1, LRRC40, LRRCC1, LRRK1, LSM5, LSM8, LSS, LTB4R, LTN1, LUC7L3, LUZP1, LYPD5, MACROD1, MAD1L1, MAD2L1, MAGEB1, MAGEB2, MAML3, MAN2B2, MAN2C1, MANEAL, MAP1B, MAP1S, MAP3K14, MAP3K8, MAP4, MAP7D1, MAPK15, MAPK7, MAPKAPK3, MAPKBP1, MARCHF1, MARCHF4, MARK2, MARVELD1, MAST3, MAVS, MBNL3, MCAM, MCC, MCEE, MCM3AP, MDC1, MDK, MDM4, MED1, MED12, MED31, MED7, MEF2D, MEGF8, MESP1, MEST, METTL18, MFGE8, MGAT5, MGAT5B, MGLL, MICAL2, MICAL3, MICALL1, MILR1, MINK1, MIPOL1, MISP, MITD1, MIX23, MKI67, MLF1, MLXIP, MMADHC, MMP1, MMP3, MNS1, MOB3A, MORC2, MORN2, MPP1, MPZL1, MRAS, MRNIP, MRPL1, MRPL13, MRPL32, MRPL40, MRPL47, MRPL50, MRPS33, MRTFA, MSH5, MSN, MT1G, MTCL1, MTCL2, MTERF2, MTHFD2L, MTRES1, MUC1, MUC5AC, MUC6, MXD3, MXRA8, MYH10, MYH9, MYLK, MYO10, MYO18A, MYO1C, MYO1D, MYOF, MYORG, MYSM1, MZT2B, N4BP2L2, NAA11, NAA38, NACA, NAT1, NAT10, NATD1, NAV1, NAV3, NCAPD2, NCF2, NCOA6, NCOA7, NCOR2, NDRG1, NDST1, NDUFA1, NDUFA5, NDUFAF4, NDUFB1, NDUFB3, NDUFB8, NDUFC2, NDUFS4, NDUFS5, NEDD4L, NELL2, NF2, NFATC3, NFE2, NFIC, NFIX, NGDN, NIPAL3, NIPSNAP3A, NKTR, NLRP10, NLRP3, NME1, NOL12, NOL6, NOMO2, NOP14, NOS3, NOTCH1, NOTCH2, NOXA1, NPEPL1, NPIPB15, NPIPB5, NPRL3, NR1D1, NR2F2, NR4A1, NR4A2, NR5A2, NSD1, NSMCE4A, NT5M, NTSR1, NUAK2, NUCB1, NUDT12, NUF2, NUP188, NUP62CL, NUP98, NXT2, OASL, OAT, OFD1, OLR1, OMG, OR10H1, OSBP2, OSBPL10, OSTC, OTUD6B, OVOL2, PABPC1L, PACS1, PAFAH2, PAGE5, PAPSS2, PARD3B, PARP1, PAX8, PC, PCDH7, PCF11, PCLAF, PDCD10, PDCD11, PDE2A, PDE4A, PDE4D, PDK2, PDLIM2, PDLIM3, PDPK1, PDZD2, PEAK1, PEG10, PFDN4, PFDN5, PFKM, PGGHG, PGM1, PHACTR1, PHETA1, PHEX, PHF5A, PHF8, PHIP, PHLDB2, PI4K2B, PIF1, PIGA, PIGF, PIGS, PIK3AP1, PIK3C2G, PIK3CD, PINK1, PIP4K2C, PIP5K1C, PIR, PITRM1, PLAC1, PLAC8, PLAG1, PLAGL2, PLBD2, PLCB4, PLCD3, PLD6, PLEC, PLEKHB1, PLEKHH2, PLEKHM1, PLEKHM3, PLK4, PLPP3, PLXND1, PMAIP1, PNISR, PNMA1, PNMA2, POLI, POLR1A, POLR1H, POLR2A, POLR2K, POLR3H, POM121, PON3, POU2AF3, PPA2, PPAN, PPARA, PPP1R18, PPP1R26, PPP1R9B, PPP2R2C, PPP2R5D, PREX1, PRH1, PRKCZ, PRKDC, PROB1, PRPF39, PRPF8, PRR12, PRR36, PRRC2A, PRRC2B, PRSS1, PRSS23, PRSS36, PSAP, PSMA1, PSMA2, PSMA3, PSMA4, PSMA6, PSMD2, PTAR1, PTGFRN, PTGS1, PTPN1, PTPN23, PTPN4, PTPRD, PTPRF, PTRH2, PWWP3B, PXN, PYROXD1, RAB11FIP4, RAB11FIP5, RAB15, RAB38, RAB3B, RAB3D, RAB3IL1, RAD51AP1, RAD54L, RAI1, RANBP17, RAP1GAP2, RAPGEF1, RAPH1, RARA, RASA2, RASGEF1B, RAVER1, RBIS, RBM14, RBM24, RBM39, RBM4, RBMS2, RELL1, REM2, RGS17, RHBDL1, RHOBTB2, RHOF, RHOU, RHPN1, RICTOR, RIPOR1, RIPOR2, RLIG1, RNASE7, RNF10, RNF207, RNF213, RNF24, RNF34, RNF40, RNFT1, ROBO4, ROR1, RPA3, RPAP1, RPGR, RPL14, RPL22L1, RPL23, RPL26, RPL26L1, RPL30, RPL31, RPL32, RPL34, RPL35A, RPL36A, RPL37, RPL39, RPL41, RPL7, RPL9, RPS14, RPS15A, RPS18, RPS21, RPS24, RPS25, RPS27, RPS27A, RPS27L, RPS29, RPS3A, RPS7, RPTOR, RRAD, RRAGB, RRAGD, RRBP1, RRP12, RRP1B, RRS1, RSL24D1, RSRP1, RTKN2, RTP4, RUSC2, S100A3, SAA4, SACK1H, SAGE1, SAMD4A, SAMD4B, SAP130, SART1, SAT1, SCAF1, SCAMP4, SCARB1, SCART1, SCEL, SCLT1, SCML1, SCML2, SCN4B, SCOC, SCRIB, SDC3, SDHAF4, SEC14L1, SEC16A, SEC24C, SEC31B, SEC61G, SECTM1, SELENOH, SELENOK, SELENON, SEM1, SEMA3C, SEPTIN14, SERPINA10, SERPINB7, SERPINE2, SETD1B, SEZ6L2, SF1, SF3B6, SFMBT1, SGPP2, SH2D5, SH3PXD2A, SHANK2, SHANK3, SHROOM3, SIAH1, SIK3, SIM2, SIPA1L3, SKI, SKIL, SLC16A2, SLC16A8, SLC20A1, SLC20A2, SLC22A23, SLC25A23, SLC25A27, SLC2A3, SLC35A4, SLC36A1, SLC38A12, SLC38A7, SLC41A1, SLC43A3, SLC44A5, SLC45A4, SLC4A9, SLC7A5, SLC7A8, SLC9A1, SLC9A2, SLCO1A2, SLCO1B1, SLCO1B3, SLCO2A1, SLCO4A1, SLIRP, SLIT2, SLPI, SLX4, SMARCA4, SMARCE1, SMCR8, SMIM19, SMIM26, SMIM30, SMPD1, SMPD3, SMTN, SNCG, SNRNP200, SNRPE, SNRPG, SNX15, SNX33, SNX8, SOD3, SORBS3, SORCS1, SOX12, SP6, SPA17, SPEF2, SPINK5, SPRY4, SPTAN1, SPTBN1, SRCAP, SRGAP1, SRSF5, SRXN1, SSBP2, SSH1, ST6GALNAC1, STARD13, STARD8, STAT3, STAT5A, STEAP1, STEAP2, STIM1, STX19, STXBP1, STXBP3, STXBP6, SUB1, SUPT6H, SUSD2, SVIL, SYCP2, SYDE1, SYNE3, SYNGR1, SYNPO, SYT12, SYT14, SYT7, SYT8, SYTL3, TACC2, TACR2, TAF15, TAF1D, TANC2, TANK, TAS2R14, TATDN3, TBC1D10B, TBC1D14, TBC1D16, TBC1D9, TBKBP1, TBL1X, TBX3, TCEA3, TCEAL8, TCIM, TCOF1, TDRD9, TENM1, TENM2, TEX13C, TEX261, TEX30, TEX9, TGFB2, TGM2, THAP9, THBS1, THRA, THSD1, THSD4, TIA1, TIMM22, TIMP2, TLL2, TLN1, TM9SF1, TMC5, TMEM106B, TMEM128, TMEM131L, TMEM161B, TMEM216, TMEM217, TMEM256, TMEM258, TMEM267, TMEM71, TMEM94, TNC, TNFAIP3, TNFRSF21, TNFRSF9, TNFSF15, TNNT3, TNPO3, TNS2, TNS3, TP53BP2, TP53I11, TPX2, TRAF1, TRAF3, TRAM2, TRAPPC13, TRDMT1, TRIM2, TRIM22, TRIM25, TRIM52, TRIM66, TRIO, TRIQK, TRMT10A, TRMT10C, TRMT11, TRMT13, TRPV1, TRRAP, TSPAN10, TSPAN12, TSPAN14, TSR1, TTC14, TTC32, TTC7B, TTK, TTLL4, TTN, TUBB2A, TUBB2B, TUBB6, TVP23B, TWNK, TXN, TXNDC17, TXNDC5, TYRO3, TYW1, UAP1L1, UBAP2, UBE2T, UBN1, UBQLN2, UBR4, UBXN11, UCHL3, UGGT2, UNC13A, UPF1, UQCRB, UQCRH, UQCRHL, UQCRQ, URB1, USP11, USP22, UTP20, VAC14, VARS1, VAT1, VCAN, VCX3B, VGLL1, VIM, VMP1, VNN1, VPS52, VSIG1, VWF, WDR27, WDR5B, WDR72, WDR90, WDR97, WDTC1, WNT5B, WNT7B, WWC1, XPO6, YAE1, YEATS2, YJEFN3, YLPM1, YOD1, ZBED2, ZBED5, ZBTB45, ZC2HC1A, ZC3H3, ZDHHC13, ZDHHC17, ZDHHC21, ZDHHC7, ZDHHC9, ZEB2, ZFAND1, ZFAT, ZFP64, ZFPL1, ZFYVE1, ZFYVE26, ZGRF1, ZHX2, ZHX3, ZMAT1, ZNF10, ZNF117, ZNF121, ZNF138, ZNF142, ZNF181, ZNF185, ZNF195, ZNF214, ZNF22, ZNF224, ZNF235, ZNF251, ZNF257, ZNF26, ZNF267, ZNF280D, ZNF292, ZNF300, ZNF302, ZNF316, ZNF354B, ZNF385A, ZNF407, ZNF431, ZNF432, ZNF441, ZNF443, ZNF487, ZNF512B, ZNF518A, ZNF519, ZNF567, ZNF574, ZNF587B, ZNF600, ZNF609, ZNF678, ZNF680, ZNF700, ZNF708, ZNF721, ZNF736, ZNF789, ZNF799, ZNF816, ZNF84, ZNF891, ZNF91, ZNF92, ZNG1B, ZNG1E, ZNG1F, ZNHIT3, ZSCAN16, ZSCAN9, ZSWIM9, ZUP1, ZYX
Column: 41419_2024_6839_MOESM2_ESM.csv--Gene_name

Paper: PMC11193761
